Paper: PMC8302220
Source: Rummagene, which extracts columns of genes from supplementary tables. Genes are given as human symbols even where the study used another organism, and not in the table's order.

Column: mmc4.xlsx-ep_cluster_14-gene
Genes (1005): EFHD2, CLIC1, PDXDC1, NDUFB7, GBP1, CXCL1, CTSC, CCDC124, SAT1, IL1RN, NPEPPS, FSTL3, IER2, MSMB, EEIG1, MT-CYB, MT1M, FAM3C, SRSF10, AGTRAP, UGT2A1, ATF4, COX14, SPMIP6, KRT13, HGS, H1-2, DAPK3, RELB, ATF3, CFTR, DNAJB6, EIF4A1, PGD, KLF5, MRPS15, LY6D, FST, MARCKS, ROMO1, MAP7, SELENOM, SLC12A7, TNFRSF10B, SSNA1, CNIH1, LDHB, STMN1, CD63, CLDN1, SPTAN1, TSPAN8, MCL1, AK6, MDM2, HLA-DPB1, THYN1, KRT8, DNAJC17, TAF1D, TIMP1, CDC42EP3, GDF15, SH3BGRL3, CCN1, MT1F, SFT2D1, CHAC1, CD81, CCDC80, SLC4A11, RAP2B, VILL, VMP1, CAV2, ADI1, DSG2, IRF1, TXNRD1, SRP14, CTSL, BEX4, TBCA, NDUFC2, HSP90AB1, ISG15, DDIT3, NDRG2, CNIH4, AAMDC, ANXA2, SPP1, SOCS3, BBC3, LGALS7B, ALDH1A3, CDKN1A, ZFP36, IFT57, IFIT1, RAB10, HLA-DRB1, GRINA, FGFBP1, SPCS3, TIMM13, CXCL10, SELENBP1, CD59, TACSTD2, CCNL1, C3orf52, COXFA4, PIERCE1, NDUFA3, ALS2CL, S100A16, IFRD1, ANXA1, WARS1, PLAU, TMEM219, RASEF, RNF149, LLGL2, NDUFB9, MT-ATP6, ISG20, EPSTI1, YWHAG, TSC22D3, ADH1C, SAMD4A, CRYM, PLAAT4, PRELID3B, TRAF4, GRAMD2B, ABHD11, CEBPG, ARHGAP21, YAP1, UBALD2, GADD45GIP1, GLUD1, PIM1, TMBIM1, FBP1, BAG1, PPP2R2A, TMEM125, IL4R, SHLD1, NDUFB4, S100A14, SURF2, DECR1, KLF4, EPAS1, VOPP1, PIM3, SCGB1A1, RNF213, UPK1B, PTN, ARRDC2, MUC21, EIF1AX, NTN4, ALDH6A1, TAOK1, NECTIN2, ANXA11, CIAO2B, ATP5F1E, TARS1, CCL3L1, ZNF706, PLEC, ZFAND2A, GPX2, AIFM1, TLE4, PKP3, HDAC9, GRHL3, HNRNPF, TAGLN, LMNA, SLC34A2, PDIA6, CCN2, SLC20A2, CHIC2, ZFP36L2, ENO1, ZBTB43, CCDC85B, RARRES1, ODC1, BCL2L1, PTPN12, MED10, UBXN4, FXYD3, CLIP4, BEND5, CHTOP, MT1E, PRDX5, HMGB3, DKK1, PTBP3, NET1, SEC22B, IFITM2, RPS19, RSAD2, DPH3, TMEM259, DAP, ADH5, SS18L2, CYSTM1, ZNF428, MT3, SGMS2, AKAP13, ZNF32, MT-ND5, MT-ATP8, CLIP1, H4C8, ACADVL, SLC6A14, PSAP, SPINT2, KRT18, LURAP1L, ANKRD11, SH3GLB1, SCGB3A1, RASSF7, HOOK1, TIMM44, CLCA4, RHOB, CTSZ, GNLY, MT1H, A4GALT, ELAPOR1, BCL2A1, NCOA4, GCC1, RSRC2, SEC24D, SERPINB5, UBXN11, LRP10, AQP3, NT5C, TTC9, HLA-DPA1, MAP3K13, GOLGB1, HES1, KLK10, C3, NME4, MYC, AKR1C2, UNC93B1, SEMA3B, NUCKS1, MYO5C, FOSL1, UBE2B, PEBP1, EPHX1, SNRNP70, RAC1, PDLIM5, MGST1, VAV3, MT-ND4, FAAP20, HM13, SYT8, CD24, VIM, DNTTIP1, HSPA1B, TMEM50A, DNAJA1, RFC1, MT1G, LSM7, TMEM45A, KRT15, OAT, SERPINB11, ANKLE2, TMEM106B, MOAP1, MT1X, TRIB1, FEZ2, TPPP3, IL18, TES, AKAP12, TUBA1C, S100A6, H3-3B, MYO5B, DDIT4, CD74, TFF3, HBB, GLS, AUP1, VAMP5, ATRAID, CDC42EP1, MPZL2, CTSD, SPATS2L, PGM1, WSB1, MRPL14, HSPB1, GADD45B, SMG1, PLP2, DNAJB1, UGCG, ARL1, COMTD1, NEDD9, WEE1, VSIR, ACTB, SOX4, TSPAN3, TCEA3, PTGFR, CLIC5, RPS3A, GSTA2, ACTN4, BPIFA1, PAWR, KLF6, ELF3, S100A2, ARPC2, PSMB10, CLDN7, B4GALT5, PSME1, BNIP3L, HBEGF, ITGB6, SFPQ, YBX1, SMIM14, HEBP2, RRP1, TIMP2, ETS2, PER1, DDX21, SNAP23, CD68, LIMK2, GLIPR2, TFCP2L1, CCL8, CAPZA1, ATP6V1B1, TM2D2, PPP2CB, CAV1, SERPINB1, NGRN, TRAF2, KRT80, RPL3, S100A11, SLC7A5, PPIB, AAK1, CSKMT, CCL3, NDRG1, MAPK8IP3, SUB1, ACTR3, TCIM, COPB2, MT-ND2, SQSTM1, MYADM, HSPA5, CHD2, SOX2, MT2A, NABP2, PTP4A1, SLC25A25, PIGR, REEP5, RBM47, RNASE1, CYP2A13, SERPINB2, IDI1, CAST, RABL6, VDAC2, CFDP1, S100P, PPM1G, SLC2A1, KRT10, TPM4, FAM50A, ADGRF1, DHRS9, MUC1, CHST9, TMSB10, PPL, PARK7, PLCG2, MT-CO1, AMD1, KLF2, HRAS, SMS, KRT23, FBXW5, NSFL1C, EIF4B, ATP2A2, NTMT1, ABL2, HSP90B1, PNPLA2, LDLR, HSPE1, MYOF, ITGB8, MT-ND1, GALNT5, GSTP1, CXCL17, CYP2F1, RPS9, SRP9, TGM2, ATP6V0E1, GSTZ1, SLC31A1, EIF3F, RBM5, MMP7, OGA, COTL1, AGPAT2, RHOD, MRFAP1, CD9, SDCBP, CREB3L1, SERPINB4, IDS, BEX3, CLEC2B, ITPKC, ABHD2, PRADC1, STK17A, RPS26, LIF, SDCBP2, BCL3, GSPT1, ATP6V1A, TJP1, SORD, POLR3GL, SPTBN1, PARVA, XPO1, CLDN3, EPS8L2, IGFBP5, GLRX3, MUC16, MYH14, VEGFA, ANAPC13, KLK11, TXN2, ACTG1, PFN1, MUC4, PRRC2C, KRT5, STARD10, TACC2, THRB, LMO7, MUC5B, PLAAT2, GPC1, PYCR1, IRF7, LSM2, CCL2, FNDC3B, SLC4A4, INSIG1, PLS3, CTSS, EMP3, RPL22L1, TNFRSF12A, TRIM29, ERGIC3, CCNL2, S100A4, CLDN4, AFDN, MTCH1, CTSB, SPRR1A, SEMA3C, TXN, RAB11FIP1, LGALS3, ITGA6, CD55, PLAC8, NELFE, EID1, HLA-DMA, RSPH1, RGCC, SRSF2, ANP32B, NUMA1, NDUFS8, NABP1, CDKN2A, HLA-DQA2, ERLEC1, CAVIN1, LAP3, DDA1, WDR1, POLDIP2, LGALS1, LPCAT4, KLF10, IRS2, TNFSF10, SLC16A3, CIMAP1B, CHP2, EZR, H2AC19, KTN1, CCL4, UPF2, MT-ND3, MB, CAT, YBX3, CGN, PSCA, BASP1, CLCF1, UFM1, JUP, EIF5A, RPL10, LIMA1, KCNE3, DCTN2, CTDSP1, APOBEC3A, SRRM2, IFITM1, PDZK1IP1, CLCA2, APOBEC3B, PSMD7, ITGB1, NQO1, CLTB, WWTR1, NR1D1, XBP1, PDCD5, CXCL8, RPS16, CIRSR, RASD1, MACC1, ZFAND3, MDH1, SPINK5, FCER1G, MET, MAP1LC3A, TAP1, NUCB2, HLA-B, ADAM8, CYP2J2, TRIO, SGK1, IL32, CKB, GPX4, CEACAM5, DUSP1, DNAJC16, SEC61A1, S100A9, PLBD1, CCL4L2, WASHC1, RAB32, CEACAM1, RUNX1, FATE1, MAFF, ZC3HAV1, SPHK1, PFDN2, ERRFI1, RABGGTB, JUN, BTG1, CDV3, HMGB2, TRA2B, ATXN7L3B, SLPI, SELENOS, OAZ1, TCF4, GCLC, UBA1, NPIPB4, SAA1, RBM25, PLAUR, ELOC, PSMB5, RBMS1, MYL6, FOS, DDX5, RAN, H2AJ, IL33R, C1orf116, ADRB2, HMOX1, RPS27L, CDKN1C, CEBPD, PLEKHS1, PDLIM7, ADM, RAB8A, BAIAP2, EDN2, TMPRSS4, EIF1, MAPK6, KRT7, HLA-DQB1, COXFA4L3, CSRNP1, HSPD1, SOD2, SFN, CEBPZOS, PCMTD1, TSPAN6, UBXN1, PFDN4, MRTFB, F2RL1, CCL7, GLRX, CFB, RND3, JPT1, PSMC4, TNFRSF1A, SPINK1, NCF2, FSTL1, PHLDA3, GBP2, STAT6, POLE4, PLXNB2, MRPS6, EPS8L1, SELENOP, SDC4, OASL, HNMT, DNAJB11, SAA2, OCLN, CAPN2, GSTA1, ELF1, TM4SF1, MALL, GADD45A, EIF6, KRAS, KRT6B, SOX9, OCIAD2, SLC20A1, SLC7A8, RDH10, KPNA4, ZNF83, PSENEN, IDO1, PPP1R15A, H2AC6, HSP90AA1, SRGN, MAGED2, LAMB3, GAPDH, TNFRSF21, EDN1, EGR1, AGRN, IER3, SMIM22, RAB5IF, MACF1, RBM39, BATF, HMGA1, JUND, RALGPS2, CFL1, TSSC4, MRPL23, MUC5AC, KRT6A, SNX3, RHEB, MT-ND6, GPCPD1, TUBB4B, PRSS8, POMP, AHNAK2, ALOX15, HSPA1A, RBBP6, ST14, FHL2, EEF1G, MAL2, SERPINA1, GHITM, ICAM1, CD44, NUTF2, MISP, PRSS22, EHD4, DLG1, METTL27, C19orf33, CD151, LTF, GLIPR1, UCP2, ARL8B, NAMPT, LYPD2, LSR, FOLR1, FMO2, SLC3A2, MLF1, DAZAP1, TFPI2, PDLIM2, TRIM47, LAMC2, IFI6, MAP3K8, S100A10, MSN, FAM107A, TKT, MYL12A, TMT1A, PRDX1, TMEM165, CAPS, UPP1, IGFBP2, CFL2, MAP7D1, SUN1, GCHFR, NOP16, CIRBP, TMED5, RANGAP1, HLA-DRB5, PDCD4, RTN4, B3GNT5, TGIF1, CXCL6, STXBP6, NACA, PPP2R5C, UBD, BRK1, KDM6B, ARPC5L, CDCP1, FLNA, NHERF1, PLSCR1, PLPP2, ARLN, RPL39, PODXL, NFKBIA, FAM3D, OGT, NDUFA2, DUSP6, TCP1, ATP5PB, IFI44, TENT5C, CD99, RESF1, MBOAT2, SERTAD1, MAFB, GJB3, MID1IP1, MT-CO3, LMTK3, RRAD, DNALI1, JMJD1C, MMP24OS, FOSB, CFLAR, AQP5, TNFAIP3, CAB39, CRIP1, MYL9, RPSA, CAPNS1, STK40, ADAM9, AGAP3, HLA-DRA, FTH1, UBC, MRPS28, METAP2, NUPR1, HMGN2, DRAP1, BIK, SCNN1B, CD47, PHGDH, LRRC8A, ANXA3, TSG101, PITX1, BACH2, TYMP, NCOA7, SPINT1, KRT17, MYH9, PTPRK, HLA-DQA1, FGFR1, TSC22D1, APOC1, H1-10, MTHFD2, TCIRG1, CKS2, LCN2, ATXN2L, DNAJC15, NFKB2, NCDN, HSPH1, CYRIB, VPS13C, DAZAP2, NOP10, CNFN, CHMP4B, VCL, TRIM16, NT5DC2, MCM7, LRRC23, SETD3, MIDN, RASSF9, H1-0, LGMN, SYPL1, YWHAH, MDK, MANSC1, MRPL33, LIPH, CORO1C, PERP, BRD2, IFI30, PPP4C, AKR1C1, LAMTOR5, MRPL16, PHLDA2, JUNB, GCLM, ZDHHC4, PFDN5, ATP5MK, SCP2, ID1, CDH1, MX2, ITGA3, PSMA1, NDUFA13, HELZ2, ADGRE5, GPX8, SPRR3, GPRC5A, ATP2B4, ZYX, LGALS7, PPP1R14B, C16orf89, TYROBP, SPRR1B, FTL, LBH, CPA4, TMEM70, FCGBP, SERPINB3, ITGA2, PSMD8, UAP1, IGFBP7, MT-CO2, FXYD5, CYTH2, NTS, CYP1B1, CADPS2, LRRC4, EEF2, CRB3, STOM, IGFBP3, HEY1, CEBPB, F3, AREG, YIPF4, CYB5A

Column: mmc4.xlsx-ep_cluster_15-gene
Genes (1214): ALDH3B1, HSPH1, BHLHE40, LRIG1, CXCL11, PRSS12, C6orf118, POLR2L, IFT74, ATP5ME, SDCBP2, C22orf15, IRS2, DALRD3, CD2AP, TMF1, NPTN, TTC16, CSTA, CARD16, CD44, LRRIQ1, GADD45B, KRT18, ELF3, SELENOP, CXCL17, ARMC3, LMO7, C21orf58, CCNO, SRI, KDM6B, S100A16, FOSB, RPS13, NPHP1, NOP10, RSPH9, ANKFN1, CDKN2A, FTL, TMEM131, TSPAN1, EFHB, FBXO36, ABAT, MT-ND3, INSIG1, TSPAN11, SLC7A2, VCL, BCCIP, PARP1, LSR, MRPS31, PLAAT4, RSAD2, EDF1, MAPRE3, ZNF609, KRT4, RPS5, CCNL1, PDLIM4, PLP2, CDKN1A, NIN, SPATA4, CBX5, CALM1, DUSP3, WFDC6, DNAH6, YARS1, GADD45A, OSGIN1, NCALD, ERRFI1, NGRN, RPL37A, ATP5IF1, RPLP1, ADAM9, REST, CFAP107, EFNA1, SMC3, CTSB, ZNF106, AGBL2, FLNB, C16orf89, LRTOMT, RUVBL2, SYTL2, ADGRE5, RRAD, DCDC2B, BAD, TIMM13, TRAK1, TXNDC17, MAPK6, CCDC74B, IDO1, AKR1C1, CLDN9, CFAP45, TSSC4, ABRACL, DDIT4, DZIP3, COXFA4, CCDC187, IFRD1, ITM2B, CTSD, SHROOM3, TEKT1, SQSTM1, GPRC5A, GRAMD2B, CIMIP1, GNG5, KLF4, MAP6, HMGN3, KRT6A, TKT, GCLC, CFAP58, GSTA1, CGN, YIPF4, NUCKS1, IER2, ALOX15, DRC12, SSNA1, NCF2, C20orf96, ADGB, PNPLA2, OSCP1, COX7A2, ZKSCAN1, CNTD1, FMN1, H2AC25, MYOF, ATG101, ATP2C2, DRAP1, DNAH11, CD74, RPL13A, S100A6, PALMD, TRMT1L, CIBAR2, CFAP44, RABL2B, HLA-DRB5, DNAL1, CSTPP1, ATXN2L, S100A4, VMO1, KLHL6, CD68, CAPG, C7orf57, ERICH5, KCNE1, NBEA, DYNC2LI1, SELENBP1, CCDC181, NFKBIB, ARRDC2, ANKRD18A, DDX17, CD47, SOD2, EPS8L1, YWHAG, RPS15A, TUBB4B, TMEM98, SRA1, H1-2, SAXO2, CFL1, STAM2, OXTR, CEP126, NHERF2, PLAAT3, CFAP90, GOLGB1, CEACAM6, TAP1, PKD2, AQP5, FOS, STEAP3, TMC5, IL1RN, CCDC180, KIAA0232, CNBP, SAA2-SAA4, STOML3, CAPSL, WDR38, UQCC2, CCDC170, C11orf16, LYPD2, FANK1, PCDH7, SAT1, RPL36, CHMP1B, CNOT1, ALDH1A1, AKR1C2, FBXW5, COL28A1, CIRBP, SRSF3, TMEM254, SLC22A23, DKK1, EMP1, CHMP4B, IGFBP3, ADH7, SANBR, CIMIP6, MIA, MYL12A, ATXN7L3B, NUCB2, CCDC191, NFX1, SERPINB5, DRC8, MISP, MUC16, SOX2, ROPN1L, ANKRD66, PHLDA2, CCDC78, DPY30, KIF27, TRIP13, ELOC, PLAUR, TMT1A, RASSF1, RPL35, ISG15, USP10, ECI2, MGST1, TSPAN19, H3-3B, RPS29, ISG20, DNAH12, RNF167, OSBPL8, CDHR4, IFITM2, NDUFAB1, DYNLT2B, GBP2, ASS1, A4GALT, H1-0, DNAAF6, JUN, TYMP, BAIAP2L1, JPT2, USP2, EFCAB12, H4C8, HYDIN, MXD1, SOX4, CIMAP3, PGRMC1, SEC14L3, ARPC2, DDIT3, DCDC1, EMB, ARFGEF3, PUM2, IER5, DNAAF1, ROMO1, RPL28, PRRC2B, APOBEC3A, GAPVD1, DNAJA4, CERS4, IL5RA, GADD45G, CD99, NLRP1, IFI16, RPL27, CFAP91, PFDN2, DNAH9, MACC1, YWHAH, C12orf75, SERPINB11, CFAP141, MAP1LC3B, SDHC, TTLL9, RETREG1, SPAG16, MAPK10, MS4A8, AKAP14, ST3GAL6, ZNF214, MAP7, JPT1, UBAC1, BPIFA1, ST14, RPS28, EPPIN, HIF1A, RELB, RPL22L1, WEE1, GALNT5, TMBIM1, DRC3, CELSR1, MYL6, RPS2, TAF1D, HLA-DQA1, EFCAB10, CTNNAL1, LMTK3, ODAD4, SPATS2L, RPS10, KCTD1, TGOLN2, CEP97, FOLR1, PLCH1, MSMB, HLA-DOA, MAN1A2, FAM216B, NFKB2, FABP4, MYC, GAPDH, TMEM154, EMP3, C19orf33, PACRG, AP2B1, IRF1, CFAP69, RNF213, CD55, MPP7, MT1E, CD59, HM13, HSPA1A, MUC12, RPL39, IFT57, UNC119B, S100A2, NTMT1, SRGN, SLC13A3, RPA3, DEGS2, CD164, TICAM1, DLEC1, RNASE1, RHOD, IL18, HHLA2, SPMIP6, RGS22, TTLL10, CORO2B, TMEM59, NEK1, MT-ND6, WDR35, TUBA1A, DRC9, CFAP74, OSER1, MT-ATP8, RSPH14, MIEN1, PEA15, SPINT1, RHOB, ERGIC3, MAFB, SGK1, HMGA1, ANXA1, NWD1, GBP5, HSPB1, CMTM4, H2AC19, MORN2, RAP2B, SS18, FABP6, KIAA2012, DYNLL1, IQUB, SAMHD1, CXCL16, ECT2L, ID2, OAS3, ATRAID, NDUFA10, SPAG8, EPHX2, SPEF2, IFI30, RPS19, SMPD3, SPATA17, HLA-A, MIDN, SOCS1, LRRC74B, FLNA, HLA-DPB1, IFT88, VCF2, TUBB, RRP7A, TMEM68, HSP90AA1, ODF2L, ANAPC5, CCDC124, DNAH7, CLIC6, H2AZ1, FCGRT, STAU1, SLC38A2, TUBA1C, ACTN4, APOBEC4, EEF1D, MAPK15, PFN1, DYNC2H1, KIF21A, SLAIN2, RPL18A, CFAP221, SLC20A1, KLF10, NBEAL1, MT-CYB, BAZ2B, MRPS6, LDLR, IFI6, KRT23, GDF15, SYTL3, NEK10, CTSS, MTSS1, VIM, FABP5, SPSB3, CEACAM5, S100A8, MB, IFT27, CDHR3, RPS16, CCP110, NFIA, LITAF, NAMPT, IFIT3, HSP90B1, ENKUR, ACADVL, CLMN, DNAH10, RPS12, SEC61G, ACTG1, SMARCA2, ERICH3, S100P, FGF14, S100A10, SARAF, DAPK3, ATP5F1E, PIM3, GSTK1, JUND, TMSB10, WLS, SLPI, TSTD1, KIF2A, PLEKHS1, ARMC2, SLC4A11, CCL3L1, SEC63, LRRC8A, HDLBP, ITGA6, RPL14, B9D1, MIF, CCL2, LURAP1L, FXYD1, ODAD2, PRR29, TMA7, IK, ADM, GCH1, CCL4L2, PLK2, SPA17, CFAP263, RPS15, POU2AF1, EFEMP1, YBX1, EMC2, TNFSF13B, CFAP96, SERPINB2, CEP290, DDX60L, ACTB, TIMM44, TMEM70, DNAI2, PTPRF, LDHB, PIGR, CDC16, ICA1L, ARMH4, CLGN, EIF2AK1, VPS37B, SLC23A1, SSBP4, TACSTD2, UFC1, VSTM2L, VMP1, ABHD12B, RGCC, LSM7, AK9, ATF4, B4GALT5, RFX3, MT-ND4L, AUP1, ZRANB2, CACNG6, EGR1, FYB2, PPP1R15A, IFT172, RB1CC1, MYCBPAP, C1orf87, H2AX, STK17A, NABP1, MX2, CMPK1, DNAAF11, NUDT4, SCGB3A1, HERC5, HSP90AB1, TSPAN6, SCGB1A1, PIH1D2, RPGR, DHRS9, NSUN7, ZNF474, ISYNA1, EIF6, NINJ1, VPS13C, TOGARAM2, GOLM2, PLEC, LAPTM5, MCL1, H2AC8, RHOC, HMOX1, ZC2HC1A, KIF5B, STOX1, C12orf57, DNAI4, ALDH1A3, CXCL2, FAM81B, HLA-DQA2, CYB5A, SOCS3, LMNA, MSLN, SERPING1, IGFBP5, SESN2, GBP1, DYNLRB2, NDUFB6, SEMA3C, MT1X, STK33, FAM13A, PROS1, IFT43, CFAP299, EIF1, ATF7IP2, HLA-DPA1, IPO11, ID1, TAGLN3, C11orf97, SPAG1, RPL17, DRAM2, KRT19, CCDC39, EIF4B, CHCHD6, PRKDC, PSCA, FLII, MT-ND1, AGPAT2, EID1, S100A9, LRRC34, FYB1, SCPEP1, CIMAP1B, ATF3, TPM4, LGALS1, PLEKHA5, MAP9, EPRS1, COMTD1, MTLN, KRT7, RPL30, NR1D1, KIF3B, DCBLD2, PER1, BCAS3, TGIF1, MRPL52, STK17B, GTF2I, SAMD9, WASHC2A, INTS6, TPR, NENF, CCDC125, HAGH, CCDC81, HMGN2, NFKBIZ, H2AC6, PLEK, DYNLT4, SRGAP3, RPL8, TAX1BP1, RPL36A, DMD, SDCBP, PDE4DIP, MGLL, PCM1, APPL2, SRP9, PRSS22, ARPC5, FLACC1, CLDN3, CC2D2A, IFT54, TES, CLTA, AGR3, CES4A, TUBGCP2, SLC1A5, NIPSNAP2, PLCG2, PDIA3, RNF187, HLA-DMB, BRI3, GSTA2, RAB11FIP1, MUC15, UPK1B, CFAP57, HEXIM1, TRMT9B, CFAP157, SLFN13, FAM50A, SLC27A2, AK8, TEX26, REC8, KLF2, RIPOR2, BATF, CNTRL, RPS21, HES4, HBEGF, TAOK1, CALM2, CD151, CENPC, ETS2, DUSP1, TIMP1, TMSB4X, AMD1, NR4A1, AIF1, CLSTN1, TM9SF1, UBXN10, DNAH3, CCR1, NEK11, MSH3, DHX32, BTG2, SNX29, DIXDC1, CCL4, TNFRSF12A, IRF7, MUC1, SYNE1, CLIP4, MNS1, RP1, ITGB8, MYADM, DRC1, CYP4B1, RND3, TMEM245, RPS24, DRC2, ARF6, GLRX, DNAAF3, MAP3K19, IFTAP, HSPA8, BAG3, ABCC6, CCDC190, ABCA13, REV3L, EPHA2, TMEM123, RPL12, SERPINB3, MT-CO3, CCDC157, IFT81, RPLP0, UTRN, MAP1A, CLU, BAIAP3, TIPE1, BPIFB1, DCAF6, VWA3A, HLA-DMA, NFKBIA, SH3BGRL3, ENPP5, ANK3, ACAP1, B2M, C1orf116, BRD2, PLAU, HACD4, FILIP1, FAM133B, SPATA6, TRAPPC5, GSN, C6orf52, TUSC3, CROCC, GPX4, TRIM47, HERPUD1, GLUD1, LAMB3, SRSF2, KRT80, ANXA3, CSRNP1, TXNRD1, SPTLC2, NCOA7, DTHD1, MDK, IFIT2, DNAAF4, LRRC61, FHL2, CCND1, ECRG4, EVA1C, TMC4, CXCL10, MAP2K3, SYAP1, HLA-DQB1, RCC2, CFAP54, DZIP1L, PLTP, ACADM, HLA-DRA, DNAH2, RPL10, NTS, GPX2, CCL7, IGFBP2, FTH1, CRACDL, PTGES3, CFAP43, SPAG17, CFAP20, UBC, F3, HMGB1, CFAP70, CXCL1, P4HTM, LRRC46, FBXO15, SH3BGRL, TPT1, RAB5IF, LZTFL1, CIMIP2B, MPDZ, CRB3, HSPE1, CFAP77, CHST9, ZFP36, CPNE3, WARS1, FCER1G, G0S2, PHLDA3, AHSA1, MYH9, MORN5, ACSBG1, PTPRT, MFSD6, MAFF, PPIB, TRIM56, TAGLN2, TRA2B, LCA5, TYROBP, MAFK, SECISBP2L, HSD17B13, RSPH10B, CETN2, PSPH, KLF5, TRAF2, ARL3, MRPL40, FTO, PPL, CX3CL1, NEK5, OASL, CD163, PMAIP1, DNAI7, ARHGAP18, TMEM14B, COXFA4L3, CKAP4, WDR83OS, SFN, CEBPG, CCL8, BLVRB, CCDC138, ZYX, CFAP251, DBI, ABCA5, JUP, HRAS, DUSP6, HBB, HES1, IFT46, DEFB1, TUT4, MCUB, IFT38, MUC5AC, CFAP300, SLC25A25, CDKN2B, ZNRD2, BST2, PIM1, SPP1, KRT8, BCL3, KRT17, FHAD1, TMEM190, PROM1, DNAH1, DNAI1, SYNE2, CSPP1, NUPR1, PSIP1, TXLNB, CTSL, PRDX6, LDLRAD1, TTC21A, YWHAZ, PRDX5, CCDC85B, TTC29, IRF2BP2, ATP6V0C, UACA, STING1, ZBBX, ZFP36L2, ATP1B1, RAB10, RPL32, TSC22D1, EPHX1, UPP1, NSMCE1, LYZ, FAM174A, KIFAP3, MORF4L1, CFAP126, GON7, CPLANE1, KIF3A, SPNS2, ARSD, MT2A, CFAP52, GIPC1, AK7, AGR2, CABCOCO1, RHEB, TPI1, CCN1, OSBPL6, LRP11, RPS26, ALKBH5, RPS18, VAMP5, CLEC2B, CFAP53, MAGED2, RAB24, SLC3A2, MET, TEX9, RPS19BP1, HECTD1, CLDN1, AKAP9, CAPN2, TCTN1, LIG3, TMEM212, TMEM67, BCL2A1, C10orf67, CLDN4, FOSL2, ZNF593, CCL3, MAL2, MSN, WBP1L, USP11, PBX1, BTG1, TSGA10, OMG, SAA2, ISOC2, NAT1, PPIA, NME2, NECTIN2, TNFAIP3, ATP2A2, PER2, ANKRD36C, CALML4, DNAJB1, FGFBP1, RBMS1, NFIB, CDK2AP2, HLA-DRB1, SURF2, ITPKC, SF3B2, DHRS7B, MARCKSL1, MDH1B, HELZ2, EIF2S2, RPS17, NBL1, SPCS3, TMEM231, RDH10, FAM229B, TBC1D8, PPP1R42, MPC2, HLA-C, DNAH5, RPL18, BDH1, HDAC9, HNRNPH1, SERTAD1, PHIP, S100A14, SMIM19, RSPH1, DNAJB13, PLEKHJ1, RPGRIP1L, ANKUB1, CCDC17, PRSS23, LRRC26, RPL13, ZDHHC1, RAC1, PLEKHG7, PRELID1, CFAP65, CYP2F1, WDR49, SPAG6, CDC20B, CHCHD10, VPS35, IL32, IGFBP7, PTMS, TM4SF1, RALGAPA2, DNAJC16, WDR54, CCDC69, SERF2, SNTN, DRC11, AZIN1, EIF3J, TXN, OSBPL3, VWA3B, BIK, PEBP1, SLC34A2, GCC2, FXYD3, CHAC1, DDX21, JUNB, ZNF33A, KLF6, CLXN, MYDGF, CCDC146, MTHFD2, CDS1, NEDD9, PRKAR1A, SAA1, BAG1, LDHA, RPL26, PPP4R3B, RSPH4A, MYL12B, NCF1, CES1, WASHC1, PPIF, SMYD2, CXCL8, HLA-E, BBC3, HOATZ, ENO1, PPP1R14C, POLD4, TRIB3, IFIT1, NME5, TPGS1, OCLN, RPLP2, LRRC10B, MCRIP2, SLC22A4, HLA-F, DUSP5, EFHC1, IER3, CEBPB, DRC10, ENPP4, KCTD12, HES6, SYT8, PPP1R36, PTPRN2, MT1G, THBS1

Column: mmc3.xlsx-ep_cluster_14-gene
Genes (171): PLAAT4, ANXA2, AQP3, GABARAP, PLAAT2, TSPAN1, F3, TPSAB1, CPA3, SERPINB2, MIF, RPL23, IFITM3, SAT1, FTL, LY6E, MUC4, KRT13, CEACAM5, MS4A2, MT1E, CD44, HLA-DQA1, TXNIP, JUP, CLTB, FBP1, RND3, EZR, RPS20, KLF5, MUC1, RPL27A, TXN, CXCL1, RPS2, IFI6, MRC1, CD52, ALOX5, ADGRF1, KRT23, C1QC, MDK, ZFP36, PRSS23, INHBA, MUC20, FGFBP1, CD81, CXCL8, VWA5A, APOC1, IRF7, VIM, HLA-DPB1, ASS1, HES4, PMAIP1, MUC16, GPRC5A, TYROBP, KRT8, KRT15, MT-ND4L, ALOX5AP, S100A10, MAL2, WFDC2, MCEMP1, FXYD3, MS4A7, GAPDH, APOE, ISG20, ISG15, SERPINB3, TACSTD2, NME2, SLPI, SDCBP2, KRT19, RPS10, LYZ, MGST3, RPL37A, MARCO, LAPTM5, ANXA1, LTC4S, EMP1, CLDN4, TPSB2, MT-ND1, PRSS22, CD24, AQP5, GRN, KRT18, S100P, DUSP5, CXCL17, ALDOA, PPL, MT-ATP8, S100A14, COXFA4L3, MT-ND2, KRT6A, AGR2, PTGS1, ELF3, S100A4, KIT, EPS8L1, PERP, IFI27, SFN, C1QA, SLC6A14, C19orf33, ALDH1A3, CEACAM6, IFITM1, RPL9, HLA-DRA, CLDN7, MSR1, IGFBP3, SAMSN1, ACP5, MT1X, LMO7, OAS1, NOP53, S100A2, PLPP2, HSPB1, CD63, HLA-DPA1, RPL21, GSTP1, ATP6V0C, KRT7, CD37, LCN2, TM4SF1, HPGDS, S100A6, TAOK1, CAPN2, KRT17, EIF3E, FABP4, MT2A, RGS10, LCP1, MALL, ALDH2, LGALS1, LMTK3, RHOD, GRAMD2B, HLA-DQB1, RPL13A, C1QB, FCER1G, S100A16, ST14, CCNI, RPS11

Column: mmc3.xlsx-ep_cluster_15-gene
Genes (293): C19orf33, C1QC, VSIG4, HES1, ATP6V0C, FBP1, CDKN1A, KRT8, DRC1, SQSTM1, ANKRD37, S100A9, S100A4, SPTBN1, TACSTD2, TXNIP, TPPP3, TKT, IRF7, PRDX5, ANXA1, CKB, LYPD2, ALDH2, LYZ, BAIAP2, RPS10, SPI1, MS4A7, FCGRT, HP, EGR1, SCD, CTSZ, LST1, CD37, DHRS9, TSPO, RSPH1, HLA-DPA1, IFITM2, LAMTOR1, MUC16, SH3BGRL, RBP4, TPT1, RPL27A, DYNC2I2, PLBD1, HLA-DMB, ZFP36, C1QA, RSAD2, CXCL16, PLPP2, RRAD, H2AJ, ABCG1, RETN, CLDN4, CFAP300, GADD45B, DDIT3, SUN1, SLC44A4, CDHR3, CTSD, SMIM22, PSAP, FCER1G, SCGB3A1, KRT17, MSR1, GMFG, TFRC, F3, MT2A, SAA1, CCL2, SPN, GDF15, SPMIP6, PPARG, IGF1, CFAP210, GRN, RND3, PLXNB2, PLXDC2, SNTN, ARHGDIB, SAT1, CD68, GCHFR, CCDC33, FAM89A, CYP4B1, CCDC17, VIM, SFN, CTSS, MGST3, CFAP144, LTA4H, GABARAP, NCKAP1L, S100P, HLA-DRB5, HLA-DQA1, ALOX5, MRC1, BRI3, LCN2, ELF3, PECAM1, CXCL8, KRT7, CYBA, CLXN, TMEM190, PSENEN, DYNLT1, MTPN, C1orf162, RPL23, KRT19, APOC1, FCGR2A, NFKBIA, HLA-DRA, WFDC2, HSPE1, METTL27, HLA-DQB1, DYNLRB2, MT-CO3, FABP4, MDK, KRT23, CXCL17, FTH1, CFAP73, AGR2, CCNO, CFAP90, AIF1, SCGB1A1, S100A2, IER2, ARPC5, SLC11A1, SLC7A7, CTSC, MUC5AC, TM4SF1, ZMYND10, GNAI2, ROMO1, HSBP1, KRT18, CAPN2, PPP1R15A, SERPINA1, PPIL6, ATF3, RPS20, TFF3, MCEMP1, GYPC, CAPS, MUC4, FLNA, LRRC23, CYP27A1, TSPAN1, MUC1, CD24, NQO1, FN1, TMSB4X, ISG15, WDR38, DNAAF1, DOK2, MT1E, SERPINB3, SLCO2B1, TNFRSF12A, DNALI1, CLU, ARPC2, PRSS23, POLR2I, HLA-DRB1, ARPC1B, ITGB2, IGFBP7, PLAAT2, CD74, EFHC1, LRPAP1, TAOK1, HLA-DPB1, PIERCE1, CIMIP2B, BPIFB1, CDC20B, ASAH1, TUBB4B, LGALS1, CFAP276, MT-ND6, MNDA, LMO7, GPNMB, CCN2, MX2, MT-ATP8, CIMAP3, LCP1, CD81, DRC3, GSTO1, CD63, MIF, SERPING1, CD44, MT-ND4L, MARCO, ODAD1, ALOX5AP, ALDOA, UBXN11, COTL1, COXFA4L3, APOE, STXBP2, SNX10, IFITM3, EVI2B, GSTP1, RSPH9, PYCARD, MS4A4A, CLDN3, LAPTM5, CIMAP1B, INHBA, FOXJ1, HLA-DMA, TUBA4B, PLIN2, CCDC78, PPT1, FTL, PTPRC, IFIT1, KIF9, CCL18, DAB2, TREM1, LPL, PIGR, CYBB, ALDH1A3, SLPI, EZR, BPIFA1, HCST, DNAJA4, JAML, CCDC88A, CFAP157, CD52, KLF6, IFITM1, CYSTM1, KLF5, FCGR3A, AGR3, PNPLA6, CFD, SPATA18, OLR1, CAPG, CEBPB, TYROBP, C1QB, CIMIP1, ISG20, TIMP2, NME2, ACP5
